Gene lists read by software from the paper's tables and supplementary files (Rummagene). Names were converted to human gene symbols, whatever the organism studied; row order is not kept.

Genes (2026): AAAS, AACS, AAMDC, AASDH, AASDHPPT, AATF, ABCA7, ABCD4, ABHD14B, ABHD18, ABI1, ABL2, ACAA1, ACAD10, ACADVL, ACAP2, ACBD4, ACE, ACIN1, ACOT8, ACOT9, ACP1, ACSL3, ACSM3, ACSS2, ACTR1A, ACYP1, ADA, ADAM15, ADAM9, ADCY9, ADD1, ADD3, ADGRE5, ADGRG6, ADGRL1, ADNP, ADRM1, ADSL, AFDN, AFMID, AFTPH, AGBL5, AGO2, AGPAT4, AGTRAP, AHCTF1, AHI1, AIFM1, AIP, AKAP8, AKAP8L, AKIRIN1, AKR1A1, AKR1C2, AKR7A2, AKT2, ALDH2, ALDOA, ALG5, ALS2, AMBRA1, AMDHD2, AMPD2, ANGEL2, ANK1, ANKHD1, ANKLE2, ANKMY1, ANKMY2, ANKRA2, ANKRD10, ANKRD11, ANKRD13D, ANKRD17, ANKRD27, ANKRD44, ANKRD50, ANKRD6, ANLN, ANO10, ANXA1, ANXA11, ANXA2, ANXA3, ANXA6, AP1G1, AP1S3, AP2B1, AP3D1, AP3M2, AP3S2, AP4E1, AP4M1, APAF1, APBB2, APEH, APEX2, APLP2, APOBEC3B, APOL2, APOO, APRT, APTX, ARF3, ARGLU1, ARHGAP11B, ARHGAP12, ARHGAP17, ARHGAP28, ARHGAP6, ARHGAP9, ARHGEF1, ARHGEF12, ARHGEF39, ARHGEF7, ARID1B, ARID2, ARIH2, ARK2N, ARL1, ARL16, ARL6, ARL6IP6, ARMC10, ARMC6, ARMC8, ARNT, ARPC1B, ARPC2, ARPC4, ARPP19, ARRB1, ARRB2, ARSK, ARV1, ASAH1, ASAH2, ASAH2B, ASCC1, ASCC2, ASCC3, ASIC1, ASPH, ASPM, ASTE1, ATAD2B, ATAD3A, ATAD3B, ATAT1, ATF2, ATF7IP2, ATG12, ATG13, ATG16L1, ATG4A, ATG4B, ATL2, ATP11C, ATP5MF, ATP5MK, ATP5PF, ATP6AP2, ATP6V1D, ATP6V1E1, ATP6V1H, ATP8B1, ATP9B, ATRX, ATXN2, ATXN3, AURKA, AURKB, B4GALNT1, B4GALT4, BABAM2, BACH2, BAG1, BAG6, BAIAP2, BARD1, BAZ2B, BBIP1, BBOF1, BBS4, BBS9, BBX, BCAP29, BCAS3, BCAT2, BCKDK, BCL2L11, BCL2L12, BCL9L, BCLAF1, BCORL1, BDP1, BET1, BICDL1, BIRC5, BIRC6, BKGD, BLOC1S6, BLVRB, BMAL1, BMAL2, BMP1, BMP2K, BNIP1, BPNT1, BPNT2, BPTF, BRAF, BRCA1, BRD10, BRD4, BRD8, BRD9, BROX, BSDC1, BTBD10, BTBD3, BTF3, BTG3, BTN2A1, BTN2A2, BTRC, BUD23, C11orf65, C1orf52, C2CD5, C5orf22, C6orf52, CALCOCO1, CALCOCO2, CALM2, CALU, CAMK2G, CANT1, CAPN10, CAPN7, CAPRIN2, CARD8, CARM1, CARMIL2, CARS1, CARS2, CASP2, CASP8, CAST, CBFA2T2, CBLL1, CBS, CC2D1A, CCAR1, CCDC117, CCDC125, CCDC25, CCDC47, CCDC57, CCDC61, CCDC66, CCDC90B, CCDC91, CCHCR1, CCM2, CCNB1IP1, CCNC, CCNDBP1, CCNL1, CCNL2, CCP110, CCSER2, CD3D, CD46, CD59, CD84, CDC14B, CDC25B, CDC25C, CDC27, CDC42BPA, CDC42BPB, CDC42SE1, CDC45, CDCA7, CDK10, CDK11A, CDK11B, CDK2, CDK7, CDK8, CDKL3, CELF1, CELF2, CEMIP2, CENPA, CENPK, CENPN, CEP104, CEP131, CEP152, CEP162, CEP192, CEP20, CEP250, CEP290, CEP350, CEP63, CEP78, CEP83, CEP95, CERS4, CERS5, CERT1, CHCHD6, CHCHD7, CHD2, CHD3, CHD9, CHEK1, CHFR, CHORDC1, CHP1, CHPT1, CHST10, CIAO2A, CIRBP, CKAP5, CKLF, CLASP1, CLASRP, CLEC16A, CLHC1, CLK2, CLK4, CLNS1A, CLSPN, CLTA, CLTC, CLYBL, CMC2, CNNM2, CNOT2, CNOT8, CNOT9, COCH, COLEC11, COMMD4, COPB2, COPE, COPS5, COPS7B, CORO1C, COX10, COX18, COX7B, CPAP, CPEB4, CPNE7, CPSF6, CPSF7, CPT1B, CRBN, CREBBP, CREM, CRTC2, CRYZ, CS, CSDE1, CSNK1A1, CSNK1D, CSNK1E, CSNK2A1, CSPP1, CTC1, CTCFL, CTDP1, CTNNA1, CTNND1, CTSB, CTSH, CUL2, CUTC, CUX1, CYB5R1, CYB5R2, CYBC1, CYP20A1, CYP3A5, CYRIB, D2HGDH, DAG1, DAP3, DAPP1, DARS1, DBF4B, DBNL, DCAF11, DCAF6, DCBLD1, DCK, DCLRE1C, DCP1A, DCTN1, DCTN2, DCUN1D4, DDB2, DDR1, DDX11, DDX19A, DDX23, DDX27, DDX39A, DDX46, DDX49, DDX5, DDX52, DDX55, DECR1, DEF8, DEK, DENND1A, DENND1B, DENND4C, DENND5A, DEPDC1, DEPDC4, DEPDC5, DERA, DET1, DGCR6L, DGKH, DGUOK, DHDDS, DHFR, DHRS7B, DHX30, DHX34, DIAPH1, DIAPH3, DICER1, DIPK1A, DIS3L2, DISC1, DLD, DLG1, DLG2, DLG4, DLST, DMTF1, DMXL1, DNAH14, DNAJB14, DNAJC10, DNAJC21, DNAJC8, DNALI1, DNM1L, DNMT3A, DNMT3B, DNPEP, DOCK11, DOK3, DONSON, DPH5, DPH7, DPM1, DPP9, DPY19L3, DPY19L4, DPY30, DSN1, DST, DTNA, DTX2, DTYMK, DYNC1H1, DYNC1I2, DYNC1LI2, DZIP3, E2F4, E2F6, EBPL, ECHDC1, ECI2, ECT2, EEA1, EED, EEF1B2, EEF2KMT, EFCAB13, EFCAB14, EFNA1, EFTUD2, EHBP1, EI24, EIF2A, EIF2AK2, EIF2B3, EIF3H, EIF3J, EIF3L, EIF3M, EIF4A1, EIF4B, EIF4E, EIF4G2, EIF4G3, EIF4H, EIF6, ELAPOR2, ELMO2, ELMOD3, ELOC, ELOVL1, ELOVL5, ELOVL6, ELP2, EMC8, EML4, EMSY, ENOSF1, ENOX2, ENTR1, EP400, EPB41, EPB41L1, EPB41L2, EPB41L3, EPC1, EPRS1, ERC1, ERCC6, ERCC8, ERLEC1, ERMARD, ERO1A, ESCO1, ESD, ESPL1, ESYT2, ETF1, ETFA, ETHE1, ETV1, EVI5, EWSR1, EXO1, EXOC1, EXOC7, EXOG, EXOSC9, EYA3, EZH1, EZH2, FAAP20, FAM120A, FAM13A, FAM13B, FAM156A, FAM184A, FAM193A, FAM222B, FAM227B, FAM234A, FAM3A, FAM76B, FAM86B1, FAM91A1, FANCA, FANCC, FANCL, FASTKD1, FBXL5, FBXO16, FBXO21, FBXO22, FBXO38, FBXW11, FCHSD2, FDFT1, FEZ2, FGD4, FGF13, FGFR1, FGGY, FHAD1, FIP1L1, FKBP1A, FKTN, FLACC1, FLOT1, FMNL1, FMNL3, FMR1, FN1, FNBP1, FNDC3A, FNIP1, FNTA, FOXJ3, FOXM1, FOXN3, FRMD8, FRS2, FRYL, FSD1L, FUBP1, FXR1, FYN, FYRD1, FYTTD1, G3BP2, GABARAPL1, GABPB2, GABRA2, GABRE, GADD45A, GAK, GALC, GALK2, GALM, GAPVD1, GATC, GCDH, GCFC2, GCNT2, GDA, GDAP1, GDI2, GFI1B, GFM1, GGA3, GGCT, GGT1, GIGYF2, GIPC1, GIT2, GK, GKAP1, GLA, GLMP, GLUL, GLYR1, GMDS, GNB1, GNE, GNPTAB, GNPTG, GOLGA2, GOLGA4, GOLIM4, GOLM1, GOLM2, GOPC, GPATCH8, GPBP1, GPHN, GPHRB, GPR108, GPS1, GRB10, GSDMB, GSTK1, GSTZ1, GTF2E1, GTF2H3, GTF2I, GTF3C5, GTPBP10, GTPBP8, GUK1, GULP1, GUSB, GYPB, HACE1, HARS1, HAUS1, HAUS2, HAUS7, HDAC10, HDAC7, HDAC8, HDAC9, HDGF, HDHD2, HDLBP, HECTD1, HELLS, HELQ, HEMK2, HERC4, HEXA, HFM1, HIF1A, HIKESHI, HIVEP1, HJURP, HLCS, HMBOX1, HMBS, HMGN1, HMGXB4, HMMR, HNRNPA2B1, HNRNPAB, HNRNPC, HNRNPD, HNRNPDL, HNRNPH3, HNRNPL, HNRNPLL, HNRNPM, HNRNPUL1, HPCAL1, HPS1, HPS4, HPS5, HRAS, HSD17B4, HSDL2, HSF2, HSF4, HSP90B1, HUWE1, HYOU1, IARS1, ICA1, ICE2, IDE, IDS, IFI27L1, IFNGR1, IFT122, IFT20, IFT46, IFT80, IFT81, IGF2BP2, IGSF3, IKBKB, IKZF1, IKZF2, IKZF3, IL10RA, IL10RB, IL15RA, IL2RG, IMP4, IMPDH2, INCENP, ING3, INIP, INO80, INPP5K, INSIG2, INTS11, INTS13, INTS3, INTS4, INTS7, INTS8, INTS9, INVS, IP6K1, IP6K2, IQCK, IRAK1, IRAK4, IRF1, IRF3, IRF7, ISOC2, ISY1, ISYNA1, ITCH, ITGB1, ITGB1BP1, ITGB3BP, ITPA, ITPR2, JKAMP, JMJD7-PLA2G4B, JPT1, KANSL2, KANSL3, KAT6A, KATNA1, KATNBL1, KATNIP, KCTD20, KDM5B, KDM5C, KIAA0513, KIAA0753, KIAA1328, KIAA1958, KIF13A, KIF15, KIF23, KIF3A, KIF5B, KIF9, KIFAP3, KIFC3, KLC1, KLHDC2, KLHL2, KLHL8, KLRK1, KMT2E, KMT5B, KPNA1, KPNA4, KPNB1, KRI1, KRIT1, KSR1, KTN1, KYAT3, L3MBTL2, L3MBTL3, LAMA5, LARP1, LARP1B, LARP4, LAS1L, LATS1, LCLAT1, LCMT1, LDAH, LDLR, LEF1, LETMD1, LHPP, LIG1, LIN54, LIPH, LMAN2L, LMNB1, LMNTD1, LOC102724594, LONRF3, LRBA, LRCH3, LRCH4, LRP8, LRPPRC, LRR1, LRRC28, LRRCC1, LRRFIP1, LRRFIP2, LRSAM1, LSM2, LSR, LTA4H, LTBP1, LTO1, LUC7L, LYPLA1, LYRM1, LZTFL1, MACF1, MACROH2A1, MADD, MAEA, MAGEA2, MAGI3, MAGOHB, MALT1, MAN2A2, MAN2C1, MANBA, MAP1LC3B, MAP2K4, MAP3K3, MAP3K4, MAP3K7, MAP4, MAP4K3, MAP4K4, MAP7D1, MAPK12, MAPK9, MAPKAP1, MARK2, MARK3, MAST4, MAVS, MAX, MAZ, MBD1, MBD2, MBD5, MBIP, MBNL1, MBNL2, MCCC2, MCM3, MCRIP2, MDC1, MDM2, MDM4, MECR, MED15, MED16, MEF2A, MEIOB, MEIS2, MELK, METAP1D, METAP2, METTL15, METTL22, METTL26, METTL3, METTL6, MFF, MFN1, MFSD12, MFSD8, MGAT4B, MGRN1, MIA2, MIB1, MIB2, MICAL2, MICAL3, MICU1, MID1, MID1IP1, MIEF1, MIER1, MIF4GD, MIIP, MINDY3, MINK1, MIPOL1, MISO1, MITD1, MKNK2, MKS1, MLH1, MMAB, MMS19, MMS22L, MNAT1, MOK, MON2, MORF4L1, MORF4L2, MOSPD3, MPDU1, MPHOSPH8, MPHOSPH9, MPI, MPPE1, MPV17, MR1, MRC2, MRNIP, MRPL22, MRPL23, MRPL42, MRPL48, MRPL52, MRPL55, MRPL58, MRPL9, MRPS35, MRRF, MRS2, MSH5, MSL1, MSL3, MTA1, MTERF4, MTFR1L, MTG2, MTHFSD, MTMR1, MTMR14, MTMR2, MTNAP1, MTO1, MTRF1, MTRF1L, MTRR, MTX2, MUC1, MUC15, MUTYH, MVB12A, MVD, MVK, MXD1, MXD3, MXI1, MYB, MYCBP2, MYEF2, MYG1, MYH10, MYL6, MYLK, MYLK3, MYO18A, MYO19, MYO6, N4BP2, N4BP2L2, NAA15, NAA16, NAA25, NABP1, NADSYN1, NAE1, NANS, NAP1L1, NAPRT, NARF, NARS1, NASP, NAT9, NAV1, NAV2, NBAS, NBEAL1, NBEAL2, NBPF15, NBPF9, NCAPD3, NCAPG2, NCBP3, NCOA1, NCOA7, NCOR1, NCR1, NDFIP2, NDRG2, NDUFA3, NDUFA5, NDUFAF1, NDUFAF5, NDUFAF6, NDUFAF7, NDUFS1, NDUFS4, NECAP2, NEDD1, NEDD4L, NEDD8-MDP1, NEIL2, NEK1, NEK4, NEMF, NEMP1, NEURL4, NF1, NFAT5, NFATC2, NFATC3, NFE2L1, NFIC, NFIX, NFS1, NFYA, NFYB, NFYC, NICN1, NINL, NISCH, NKTR, NME6, NME7, NMRAL1, NMT2, NMU, NOAZFP, NOB1, NOL10, NOL8, NOMO2, NONO, NOP58, NOSTRIN, NOTCH2, NPEPPS, NPHP3, NPIPB3, NPIPB5, NPL, NPRL3, NQO1, NQO2, NR1H2, NR2C1, NR2C2, NRDC, NRIP3, NSD2, NSDHL, NSFL1C, NSL1, NSMCE2, NSMF, NT5C2, NT5C3A, NT5C3B, NTRK1, NUBP1, NUBP2, NUBPL, NUCB2, NUDT13, NUDT2, NUMA1, NUMB, NUP153, NUP155, NUP160, NUP35, NUP42, NUP50, NUP62CL, NUP85, NUSAP1, NUTF2, NVL, OBSCN, ODF2, ODF2L, OFD1, OGFOD2, OPA1, ORAI2, OS9, OSBP2, OSBPL9, OSGEPL1, OTUD5, OTUD6B, OXNAD1, OXR1, P2RX4, P2RX6, P3H1, P4HB, PABIR2, PACRGL, PACSIN3, PAK4, PAN3, PARD3, PARG, PARK7, PARL, PARP6, PARPBP, PAXIP1, PAXX, PBRM1, PBX1, PBXIP1, PCBP2, PCCA, PCGF3, PCK2, PCM1, PCMT1, PCMTD1, PCSK6, PCYT2, PDCD10, PDCD11, PDCD4, PDCD6, PDCD6IP, PDCD7, PDE4DIP, PDE8A, PDLIM7, PDPR, PDXDC1, PEAK1, PEX5, PFDN5, PGAP2, PGLS, PGM3, PHACTR4, PHB1, PHF1, PHF10, PHF12, PHF20, PHF20L1, PHF21A, PHF8, PHGDH, PHLPP2, PHOSPHO2, PHPT1, PHTF1, PHYKPL, PICALM, PIEZO1, PIGG, PIGN, PIGP, PIH1D1, PIK3CB, PIKFYVE, PIP4K2A, PIP4K2C, PITPNB, PKD1, PKN2, PKP4, PLA2G6, PLCL1, PLD1, PLD3, PLEKHA3, PLEKHA4, PLEKHB2, PLEKHM2, PLOD2, PLOD3, PMF1-BGLAP, PMM2, PMS1, PNISR, PNN, PNPLA4, POC1B, PODXL, POGLUT3, POLDIP3, POLE2, POLG, POLK, POLL, POLM, POLR1C, POLR1H, POLR3D, POMP, POMT1, POP5, POT1, POTEE, POTEF, POU2F1, POU6F1, POU6F2, PPARGC1B, PPCDC, PPFIA1, PPFIBP1, PPIE, PPIH, PPIL2, PPIL3, PPIP5K2, PPOX, PPP1CA, PPP1R12A, PPP1R12B, PPP1R21, PPP2R1B, PPP2R2A, PPP2R2D, PPP4R1, PPP6R3, PPT2, PPWD1, PQBP1, PRDM2, PRDX2, PRDX5, PRIMPOL, PRKAG1, PRKCQ, PRKRA, PRKRIP1, PRMT2, PRMT3, PRMT7, PRORP, PROSER1, PRP4K, PRPF3, PRPF39, PRR3, PSAP, PSEN1, PSMA4, PSMA6, PSMB3, PSMC3, PSMD2, PSMD6, PSME4, PTBP1, PTBP2, PTCD2, PTCD3, PTER, PTGER3, PTGES2, PTGR1, PTK2, PTK2B, PTK7, PTP4A2, PTPN2, PTPN7, PTPRC, PUF60, PUM1, PUM2, PUS3, PWP2, PXMP2, QKI, QTMAN, QTRT2, R3HCC1L, R3HDM1, R3HDM2, RAB11FIP1, RAB11FIP2, RAB27A, RAB28, RAB4B, RAB5B, RAB5IF, RAB6A, RABGAP1, RABGEF1, RABGGTB, RABL2B, RABL3, RACK1, RAD1, RAD17, RAD18, RAD50, RAD51AP1, RAD51C, RAD51D, RAD52, RAD54B, RAD54L, RALB, RALGAPA1, RALGDS, RALGPS2, RALY, RANBP17, RANBP3, RAP1A, RAP1B, RAP1GDS1, RAPGEF1, RASGRP1, RASSF3, RASSF5, RASSF8, RB1CC1, RBBP6, RBBP8, RBCK1, RBFOX2, RBM15, RBM23, RBM25, RBM26, RBM3, RBM34, RBM39, RBM5, RBMS2, RBMX, RCC1, RCSD1, RDH11, RDH13, RDM1, RDX, RELA, RELCH, RELL2, RESF1, REV1, REV3L, REXO2, RFC1, RFC2, RFFL, RFT1, RGPD8, RGS5, RGS6, RHCE, RHOA, RHOC, RHOH, RHOT1, RICTOR, RIF1, RIMKLB, RIPOR1, RLIM, RMC1, RMDN1, RMP64, RNF10, RNF121, RNF14, RNF146, RNF185, RNF217, RNF34, RNF38, RNF40, RNF41, RNFT1, RPAIN, RPE, RPF2, RPGR, RPL13A, RPL22, RPL30, RPL36A, RPL5, RPL8, RPLP0, RPN2, RPS10, RPS15A, RPS19BP1, RPS2, RPS24, RPS6KB1, RPS6KC1, RPS9, RSRC1, RSRC2, RSRP1, RTCA, RTN4, RUBCN, RUFY2, RUNDC1, RUNX1, RUSF1, RWDD2B, RXYLT1, SAAL1, SAE1, SAFB2, SANBR, SAP130, SAP30BP, SAP30L, SARS2, SAT1, SAT2, SAXO6, SCAI, SCAMP1, SCLT1, SCLY, SCMH1, SCRIB, SCYL3, SDCCAG8, SDHC, SDR39U1, SEC11A, SEC11C, SEC16A, SEC22C, SEC24B, SEC31A, SEC31B, SEH1L, SELENOF, SELENON, SEMA7A, SENP1, SENP6, SEPTIN7, SERAC1, SERGEF, SERHL2, SERPINF1, SETD2, SETD5, SETD6, SETD7, SF1, SF3B1, SF3B2, SFI1, SFXN5, SGF29, SGK3, SGMS1, SGO1, SGSH, SH2B1, SH2D3A, SH3BP5, SH3BP5L, SH3D19, SH3GLB1, SHLD2, SIDT2, SIK3, SIPA1L1, SIRT3, SIRT5, SIRT6, SKAP2, SKIC2, SKIC8, SKP1, SLAIN2, SLC11A2, SLC12A4, SLC12A6, SLC16A4, SLC20A1, SLC20A2, SLC25A14, SLC25A16, SLC25A17, SLC25A19, SLC25A26, SLC25A32, SLC25A36, SLC25A40, SLC29A1, SLC2A11, SLC30A6, SLC35A1, SLC35A2, SLC35B2, SLC35D2, SLC35D4, SLC35F5, SLC37A3, SLC37A4, SLC38A10, SLC38A6, SLC38A9, SLC39A9, SLC3A2, SLC40A1, SLC41A3, SLC43A1, SLC50A1, SLC66A1, SLC66A3, SLC67A2, SLC6A6, SLC7A11, SLC9B2, SLC9D1, SLK, SLMAP, SLU7, SLX1B, SMAD5, SMARCA1, SMARCA4, SMARCAD1, SMARCB1, SMARCE1, SMC6, SMG7, SMN1, SMN2, SMPD1, SMPD4, SMUG1, SMURF2, SNAP23, SNCA, SNRNP25, SNRNP70, SNRPB, SNX13, SNX14, SNX17, SNX19, SNX5, SON, SORBS1, SOS1, SOX5, SOX6, SP3, SPAG5, SPAG9, SPATA22, SPATS2, SPATS2L, SPDL1, SPG7, SPIDR, SPIRE1, SPOP, SPOPL, SREBF1, SREBF2, SREK1, SRP14, SRP9, SRPK1, SRPK2, SRRM1, SRRT, SRSF11, SRSF2, SRSF3, SRSF6, SRSF7, SS18, SSBP1, SSR2, SSX2IP, ST3GAL3, ST6GAL1, ST6GALNAC1, ST7, ST7L, STAC3, STAG1, STARD9, STAT1, STAT6, STAU1, STAU2, STIM1, STIM2, STK25, STK26, STK38L, STRBP, STRN, STRN3, STRN4, STX16, STX18, STX2, STXBP2, STXBP5, STYXL1, SUCLA2, SUGCT, SUGP1, SUGP2, SUGT1, SULT1A1, SUMF2, SUN1, SUOX, SUPT16H, SUPT20H, SURF1, SUSD1, SYNGR2, SYNRG, TAF15, TAF1C, TAMM41, TANGO2, TAOK3, TARBP1, TARDBP, TARS1, TARS2, TARS3, TASOR, TATDN1, TBC1D15, TBC1D22A, TBC1D23, TBC1D5, TBC1D7, TBC1D9B, TBCA, TBCE, TBL1X, TBL1XR1, TBXAS1, TCAIM, TCEA1, TCERG1, TCF12, TCF25, TCF3, TCF7L2, TCOF1, TCP1, TCTN1, TDP1, TEAD4, TECR, TERF1, TERF2, TESC, TEX264, TFAM, TFDP2, TFIP11, TFPI, THAP6, THOC1, THOC2, THOC5, THRB, THUMPD2, TIA1, TIAL1, TIMM17B, TIMM23B, TIMM50, TJAP1, TJP2, TK2, TKT, TLE2, TLK1, TLK2, TM2D1, TM7SF2, TMCC1, TMED5, TMEM116, TMEM117, TMEM120B, TMEM126B, TMEM147, TMEM150A, TMEM161B, TMEM183A, TMEM201, TMEM214, TMEM237, TMEM248, TMEM258, TMEM260, TMEM263, TMEM267, TMEM273, TMEM38B, TMEM39B, TMEM44, TMEM50B, TMEM62, TMEM67, TMEM98, TMPO, TMTC4, TNFRSF1B, TNIK, TNK2, TNNT1, TNRC6B, TOGARAM1, TOM1L1, TOP2B, TOP6BL, TOR1AIP1, TOR3A, TP53BP1, TP53BP2, TP53INP1, TPCN1, TPD52L1, TPM1, TPP2, TPRKB, TPTE, TRA2A, TRAF3, TRAFD1, TRAPPC10, TRAPPC12, TRAPPC2L, TRDMT1, TREX2, TRIM11, TRIM27, TRIM33, TRIM35, TRIM37, TRIP11, TRIP12, TRMT1, TRMT10B, TRMT11, TRNAU1AP, TRPV2, TSC1, TSC22D2, TSEN15, TSFM, TSG101, TSLIG1, TSLIG3A, TSLIG3C, TSN, TSPAN18, TSPAN3, TSPAN32, TSPAN4, TTC23, TTC28, TTC3, TTC8, TTLL11, TTLL3, TTLL5, TUBD1, TUBGCP4, TUFM, TVP23C, TVP23C-CDRT4, TXN, TXNDC16, TXNL1, TXNL4A, TXNRD1, TYW1B, TYW3, U2AF1, U2SURP, UAP1, UBE2D4, UBE2F, UBE2G1, UBE2J2, UBE2L3, UBE2Q2, UBE2V2, UBE3A, UBE3C, UBE4B, UBQLN1, UBR4, UBR7, UBXN11, UBXN2B, UBXN4, UBXN7, UCHL5, UEVLD, UGCG, UGGT1, UGGT2, UGP2, UHRF2, UIMC1, UMAD1, UMPS, UPF3A, UPF3B, UPRT, UQCC1, UQCRC2, URI1, UROD, USE1, USO1, USP10, USP15, USP16, USP24, USP25, USP28, USP33, USP37, USP39, USP45, USP53, USP54, USP7, USP8, UTP14A, UTP15, UTP6, VAPB, VARS2, VASP, VAV1, VDAC2, VDAC3, VEGFA, VEZT, VIRMA, VPS13B, VPS26A, VPS26C, VPS29, VPS41, VPS4B, VPS50, VPS53, VPS8, VRK2, VRK3, WAC, WARS1, WASF1, WASHC2C, WASHC3, WBP2, WDPCP, WDR19, WDR20, WDR26, WDR27, WDR31, WDR41, WDR45, WDR45B, WDR59, WDR73, WIPF2, WNK1, WNT5B, WRAP73, XPA, XPNPEP1, XPNPEP3, XPO4, XRRA1, YAF2, YARS1, YBEY, YEATS4, YIPF1, YLPM1, YME1L1, YPEL5, YTHDF3, YY1AP1, ZBTB37, ZBTB40, ZC3H14, ZC3H15, ZC3H18, ZC3H8, ZCCHC17, ZDHHC17, ZDHHC20, ZDHHC7, ZEB1, ZEB2, ZFAND2B, ZFPL1, ZFX, ZFYVE19, ZFYVE28, ZFYVE9, ZGRF1, ZMIZ2, ZMYM2, ZMYM3, ZMYND8, ZNF10, ZNF133, ZNF138, ZNF160, ZNF195, ZNF207, ZNF212, ZNF232, ZNF239, ZNF250, ZNF266, ZNF286A, ZNF322, ZNF346, ZNF384, ZNF451, ZNF496, ZNF512, ZNF521, ZNF546, ZNF561, ZNF608, ZNF611, ZNF638, ZNF655, ZNF678, ZNF691, ZNF692, ZNF695, ZNF711, ZNF714, ZNF765, ZNF772, ZNF778, ZNF821, ZNF839, ZNF852, ZNG1A, ZNG1B, ZNG1E, ZNG1F, ZSCAN31, ZSWIM7, ZYG11A, ZYX, ZZEF1, ZZZ3
Column: 41598_2019_39591_MOESM5_ESM.xlsx-SE-symbol
Caption: Table S4

Genes (564): ABCC10, ABHD11, ABHD17A, ACAA1, ACADVL, AHCY, AKT2, ALKBH2, AMBRA1, AMD1, ANAPC5, ANKHD1-EIF4EBP3, ANKRD36, ANKRD36B, ANKZF1, AP1G2, AP3D1, APEH, AQR, ARAP1, ARF1, ARHGAP21, ARL6IP4, ATAD3B, ATG16L1, ATG4B, ATG9A, ATP13A1, ATP7B, ATRX, ATXN2L, AUP1, BAP1, BAZ2A, BECN1, BHLHE40, BIRC5, BRD2, BUD23, C1orf159, C1orf174, C1orf35, C2CD2L, C9orf72, CAD, CALCOCO1, CAMKV, CAPRIN2, CARD8, CARS1, CASP2, CBS, CC2D1B, CCAR2, CCDC125, CCDC136, CCDC28B, CCDC90B, CCNK, CCT8, CD37, CD55, CDC16, CDC37, CDC42SE1, CDCA3, CDCA7, CDK10, CDK11A, CDK2, CDK4, CELF2, CENPT, CENPX, CEP170, CEP192, CEP95, CERS2, CFH, CHD4, CHTOP, CIAO1, CIRBP, CLCN7, CLEC18C, CLK1, CLK3, CLK4, CLPTM1L, CNBP, CNOT3, CNST, COG4, COMMD7, COPS3, CPNE1, CPSF1, CPSF7, CRACR2B, CRELD1, CUL9, CWC15, CXXC1, CYTH2, DBNL, DCTN1, DCTN2, DCXR, DDB2, DDX11, DDX17, DDX19A, DDX23, DDX39A, DDX41, DDX46, DDX47, DDX5, DDX55, DENND4C, DGCR2, DGKZ, DHPS, DHRS1, DHX38, DLG1, DMAC2, DNAJC11, DNAJC2, DNMT1, DPH1, DPH7, DPM2, DPP7, DRC4, DUS1L, DUS3L, DVL3, DYNC1LI1, DZIP3, EDC4, EEF1A1, EEF1D, EIF1, EIF2B4, EIF2B5, EIF3C, EIF3G, EIF4A1, EIF4G2, EIF5A, ELAC2, ELMOD3, EMG1, EPC1, EPHB6, ESYT1, ETV4, EWSR1, EXOSC9, FAM133B, FASTK, FBXO9, FBXW5, FDX2, FLAD1, FLNB, FLOT1, FN1, FSAF1, FTH1, FXR1, GALE, GAPDH, GBGT1, GFUS, GGA2, GGA3, GIGYF1, GMPPA, GMPR2, GNG5, GNPTG, GOLGA2, GOLGA8A, GOLGA8B, GPATCH2L, GPATCH4, GPS1, GPS2, GSDMB, GSTK1, GTF2F1, GTF2H2, GTF2H2C, GTF2H4, GTPBP2, GTPBP4, GUK1, H3-3B, HAGHL, HAUS5, HAX1, HDAC1, HDAC10, HDAC7, HDGF, HDLBP, HECTD3, HEMK1, HFE, HGS, HIP1R, HK1, HMBS, HMG20B, HMGN1, HMGN2, HNRNPA1, HNRNPH1, HPS4, HSD17B4, HSF1, HSP90B1, HSPA9, IDH3A, IDH3B, IFT88, IKBKB, ILF3, ILK, IMP4, INPPL1, INTS11, INTS3, INTS8, INVS, ISCU, ISYNA1, JMJD8, KAT8, KDM3A, KDM5C, KIF22, KRI1, KRT8, KRTCAP2, KTN1, LEMD3, LOC102724560, LOC102724594, LRRC57, LTBR, LUC7L, LYPLA2, MAEA, MAGOHB, MAN2B1, MARS1, MAT2B, MATR3, MCM7, MED22, MED8, MFF, MITD1, MKNK2, MKRN1, MLST8, MLX, MORF4L1, MOV10, MPDU1, MRPL2, MRPL52, MRPS18A, MSTO1, MTA1, MTA2, MTO1, MUS81, MUTYH, MXRA8, MYL6, MYO18A, MYO9B, NAA10, NAA25, NACA, NAGK, NARS1, NAT9, NCAPD2, NCAPG2, NDUFS7, NDUFV1, NELFCD, NELFE, NEURL4, NF1, NFATC4, NGDN, NGLY1, NIP7, NKTR, NOL11, NONO, NOP16, NOP2, NOP56, NPC1, NPEPPS, NPIPB4, NRBP2, NSD1, NT5C, NT5DC2, NUCLEOLIN, NUMA1, NUP160, NXF1, OTUB1, OXA1L, P3H1, PA2G4, PAF1, PAPOLG, PCK2, PDCD6, PDE4DIP, PDHB, PDPR, PEX1, PFKL, PHB2, PHF12, PI4KA, PIH1D1, PILRB, PIP4P1, PKN1, PLEKHJ1, PLSCR1, PNISR, PNPT1, PODXL, POLD1, POLR1C, POMZP3, PPIA, PPIE, PPIL2, PPOX, PPP1R8, PPP2R2A, PPP4C, PRIM1, PRP4K, PRPF31, PRPF40B, PRRC2A, PSMA4, PSMB4, PSMC1, PSMC3IP, PSMC4, PSMC5, PSMD12, PSMD13, PSMD4, PSME2, PSRC1, PTBP1, PTCD3, PTGES2, PTMA, QARS1, QTRT1, RACK1, RAD23A, RALGDS, RANBP1, RBM25, RBM33, RBM39, RBM6, RBMX, RELA, REV1, RHOC, RHOT2, RIOK1, RIOK3, RLIG1, RMND5B, RMP64, RNF123, RNF126, RNF214, RPL10, RPL10A, RPL13, RPL13A, RPL17, RPL28, RPL30, RPL37A, RPL4, RPL7A, RPL9, RPS11, RPS16, RPS2, RPS20, RPS21, RPS26, RPS27, RPS27A, RPS28, RPS3, RPS4X, RPS6KB1, RPS6KB2, RPS7, RPS9, RPSA, RSRC2, SASS6, SCYL1, SEC14L1, SEC24C, SELENOP, SELENOS, SEPTIN5, SETDB1, SGSM3, SHMT2, SIRT7, SKIC2, SLC25A3, SLC25A37, SLC25A39, SLC2A3, SLC35H1, SLC37A4, SLC3A2, SLC50A1, SLC75A1, SLX4, SMARCC2, SMARCE1, SMPD4, SMYD2, SNAP23, SNRNP48, SPAG5, SPSB3, SRA1, SREBF1, SREK1, SRRM1, SRRM2, SRSF4, SRSF5, SSB, SSX2IP, STAT2, STAT5B, STING1, STK11, STMN1, STRN4, STX16, STX4, STXBP2, SUGP2, SUN2, SYMPK, TAB3, TAF15, TAF1D, TAF9B, TASOR2, TBCA, TCAIM, TECR, TFR2, THAP7, THOC1, THOC6, TIAL1, TIMM21, TMC6, TMED9, TMEM116, TMEM129, TMEM147, TMEM161A, TMEM175, TMX2, TOP3B, TOX4, TPR, TRA2A, TRABD, TRIM28, TRMT1, TRMT13, TRPM7, TSLIG3C, TSPAN17, TTC19, TTC23, TTC3, TTC31, U2AF1, UBE2D3, UBE2T, UBE2V1, UBR1, UBXN1, UBXN11, UBXN4, UBXN6, ULK3, USP14, USP15, USP16, USP21, USP34, USP5, VCP, VDAC2, VIM, VPS13B, VPS28, WAC, WDR24, WDR45, WDR46, WDR6, WDR73, WDR74, WHR1, XPO1, XPOT, YBX3, YIF1B, YWHAB, ZBED11, ZC3H14, ZFAND2B, ZFYVE19, ZGPAT, ZMIZ2, ZNF317, ZNF593, ZNF598, ZNF692, ZNF711, ZSCAN25, ZSWIM8, ZWINT, ZZZ3
Column: 41598_2019_39591_MOESM5_ESM.xlsx-RI-geneName
Caption: Table S4

Genes (560): ABCC10, ABHD11, ABHD17A, ACAA1, ACADVL, AHCY, AKT2, ALKBH2, AMBRA1, AMD1, ANAPC5, ANKHD1-EIF4EBP3, ANKRD36, ANKRD36B, ANKZF1, AP1G2, AP3D1, APEH, AQR, ARAP1, ARF1, ARHGAP21, ARL6IP4, ATAD3B, ATG16L1, ATG4B, ATG9A, ATP13A1, ATP7B, ATRX, ATXN2L, AUP1, BAP1, BAZ2A, BECN1, BHLHE40, BIRC5, BRD2, BUD23, C1orf159, C1orf174, C1orf35, C2CD2L, C9orf72, CAD, CALCOCO1, CAMKV, CAPRIN2, CARD8, CARS1, CASP2, CBS, CC2D1B, CCAR2, CCDC125, CCDC136, CCDC28B, CCDC90B, CCNK, CCT8, CD37, CD55, CDC16, CDC37, CDC42SE1, CDCA3, CDCA7, CDK10, CDK11A, CDK2, CDK4, CELF2, CENPT, CEP170, CEP192, CEP95, CERS2, CFH, CHD4, CHTOP, CIAO1, CIRBP, CLCN7, CLEC18C, CLK1, CLK3, CLK4, CLPTM1L, CNBP, CNOT3, CNST, COG4, COMMD7, COPS3, CPNE1, CPSF1, CPSF7, CRACR2B, CRELD1, CUL9, CWC15, CXXC1, CYTH2, DBNL, DCTN1, DCTN2, DCXR, DDB2, DDX11, DDX17, DDX19A, DDX23, DDX39A, DDX41, DDX46, DDX47, DDX5, DDX55, DENND4C, DGCR2, DGKZ, DHPS, DHRS1, DHX38, DLG1, DMAC2, DNAJC11, DNAJC2, DNMT1, DPH1, DPH7, DPM2, DPP7, DRC4, DUS1L, DUS3L, DVL3, DYNC1LI1, DZIP3, EDC4, EEF1A1, EEF1D, EIF1, EIF2B4, EIF2B5, EIF3C, EIF3G, EIF4A1, EIF4G2, EIF5A, ELAC2, ELMOD3, EMG1, EPC1, EPHB6, ESYT1, ETV4, EWSR1, EXOSC9, FAM133B, FASTK, FBXO9, FBXW5, FDX2, FLAD1, FLNB, FLOT1, FN1, FSAF1, FTH1, FXR1, GALE, GAPDH, GBGT1, GFUS, GGA2, GGA3, GIGYF1, GMPPA, GMPR2, GNG5, GNPTG, GOLGA2, GOLGA8A, GOLGA8B, GPATCH2L, GPATCH4, GPS1, GPS2, GSDMB, GSTK1, GTF2F1, GTF2H2, GTF2H2C, GTF2H4, GTPBP2, GTPBP4, GUK1, H3-3B, HAGHL, HAUS5, HAX1, HDAC1, HDAC10, HDAC7, HDGF, HDLBP, HECTD3, HEMK1, HFE, HGS, HIP1R, HK1, HMBS, HMG20B, HMGN1, HMGN2, HNRNPA1, HNRNPH1, HPS4, HSD17B4, HSF1, HSP90B1, HSPA9, IDH3A, IDH3B, IFT88, IKBKB, ILF3, ILK, IMP4, INPPL1, INTS11, INTS3, INTS8, INVS, ISCU, ISYNA1, JMJD8, KAT8, KDM3A, KDM5C, KIF22, KRI1, KRT8, KRTCAP2, KTN1, LEMD3, LOC102724594, LRRC57, LTBR, LUC7L, LYPLA2, MAEA, MAGOHB, MAN2B1, MAT2B, MATR3, MCM7, MED22, MED8, MFF, MITD1, MKNK2, MKRN1, MLST8, MLX, MORF4L1, MOV10, MPDU1, MRPL2, MRPL52, MRPS18A, MSTO1, MTA1, MTA2, MTO1, MUS81, MUTYH, MXRA8, MYL6, MYO18A, MYO9B, NAA10, NAA25, NACA, NAGK, NARS1, NAT9, NCAPD2, NCAPG2, NDUFS7, NDUFV1, NELFCD, NELFE, NEURL4, NF1, NFATC4, NGDN, NGLY1, NIP7, NKTR, NOL11, NONO, NOP16, NOP2, NOP56, NPC1, NPEPPS, NPIPB4, NRBP2, NSD1, NT5C, NT5DC2, NUCLEOLIN, NUMA1, NUP160, NXF1, OTUB1, OXA1L, P3H1, PA2G4, PAF1, PAPOLG, PCK2, PDCD6, PDE4DIP, PDHB, PDPR, PEX1, PFKL, PHB2, PHF12, PI4KA, PIH1D1, PILRB, PIP4P1, PKN1, PLEKHJ1, PLSCR1, PNISR, PNPT1, PODXL, POLD1, POLR1C, POMZP3, PPIA, PPIE, PPIL2, PPOX, PPP1R8, PPP2R2A, PPP4C, PRIM1, PRP4K, PRPF31, PRPF40B, PRRC2A, PSMA4, PSMB4, PSMC1, PSMC3IP, PSMC4, PSMC5, PSMD12, PSMD13, PSMD4, PSME2, PSRC1, PTBP1, PTCD3, PTGES2, PTMA, QTRT1, RACK1, RAD23A, RALGDS, RANBP1, RBM25, RBM33, RBM39, RBM6, RBMX, RELA, REV1, RHOC, RHOT2, RIOK1, RIOK3, RLIG1, RMND5B, RMP64, RNF123, RNF126, RNF214, RPL10, RPL10A, RPL13, RPL13A, RPL17, RPL28, RPL30, RPL37A, RPL4, RPL7A, RPL9, RPS11, RPS16, RPS2, RPS20, RPS21, RPS26, RPS27, RPS27A, RPS28, RPS3, RPS4X, RPS6KB1, RPS6KB2, RPS7, RPS9, RPSA, RSRC2, SASS6, SCYL1, SEC14L1, SEC24C, SELENOP, SELENOS, SEPTIN5, SETDB1, SGSM3, SHMT2, SIRT7, SKIC2, SLC25A3, SLC25A37, SLC25A39, SLC2A3, SLC35H1, SLC37A4, SLC3A2, SLC50A1, SLC75A1, SLX4, SMARCC2, SMARCE1, SMPD4, SMYD2, SNAP23, SNRNP48, SPAG5, SPSB3, SRA1, SREBF1, SREK1, SRRM1, SRRM2, SRSF4, SRSF5, SSB, SSX2IP, STAT2, STAT5B, STING1, STK11, STMN1, STRN4, STX16, STX4, STXBP2, SUGP2, SUN2, SYMPK, TAB3, TAF15, TAF1D, TAF9B, TASOR2, TBCA, TCAIM, TECR, TFR2, THAP7, THOC1, THOC6, TIAL1, TIMM21, TMC6, TMED9, TMEM116, TMEM129, TMEM147, TMEM161A, TMEM175, TMX2, TOP3B, TOX4, TPR, TRA2A, TRABD, TRIM28, TRMT1, TRMT13, TRPM7, TSLIG3C, TSPAN17, TTC19, TTC23, TTC3, TTC31, U2AF1, UBE2D3, UBE2T, UBE2V1, UBR1, UBXN1, UBXN11, UBXN4, UBXN6, ULK3, USP14, USP15, USP16, USP21, USP34, USP5, VCP, VDAC2, VIM, VPS13B, VPS28, WAC, WDR24, WDR45, WDR46, WDR6, WDR73, WDR74, WHR1, XPO1, XPOT, YBX3, YIF1B, YWHAB, ZBED11, ZC3H14, ZFAND2B, ZFYVE19, ZGPAT, ZMIZ2, ZNF317, ZNF593, ZNF598, ZNF692, ZNF711, ZSCAN25, ZSWIM8, ZWINT, ZZZ3
Column: 41598_2019_39591_MOESM5_ESM.xlsx-RI-symbol
Caption: Table S4

Genes (174): ABHD17A, ADAM15, AOC2, AP1G1, AP1G2, ASCC2, ATG2A, ATOSA, BDH2, BSCL2, BTAF1, BTN2A2, CASP8, CCHCR1, CCNL2, CD163L1, CDC42SE1, CDK11A, CDK16, CDK20, CDK5RAP3, CDKN2AIP, CENATAC, CEP170, CHTF18, CNOT1, COX4I1, COX7A2, CSTF1, CTIF, CWC25, DCXR, DDX55, DDX56, DGLUCY, DHPS, DLST, ENTPD4, EOLA2, ESAM, ETF1, EXOSC1, EXOSC10, EZH2, FADS3, FANCA, FAR1, FCF1, FIGNL1, FNTA, FPGS, FZR1, GMPR2, GOLGB1, GUK1, HAUS1, HM13, HMBS, HMGN2, HSCB, IL4I1, ILKAP, IMMP1L, IRF3, KLHL17, LAIR1, LIG1, MAP3K3, MAP4K4, MAPK12, MATR3, MCM4, MCM8, MDK, METTL26, MIGA2, MKNK1, MPI, MRNIP, MRPL21, MRPL52, MRRF, MSTO1, MTO1, MTRR, NKAPD1, NOL8, NPEPPS, NRM, NSD3, NT5C3B, NT5M, NUDT16L1, OTULIN, PAK4, PAN2, PARD3, PARL, PASK, PCM1, PEX5, PGAP2, PHYHD1, PIGA, PIGG, PLD2, PLEKHB2, PPIA, PPIH, PPP6R3, PRMT7, R3HDM1, RABGGTB, RABL2B, RAD51AP1, RAD52, RBM3, RNF13, RNF146, RPL13A, RPL17, RPL3, RPL7L1, RPLP0, RPP25L, RPS12, RPS15A, RPS19, RPS3A, SERF2, SETD2, SLC26A6, SLC39A11, SLC4A7, SLC50A1, SMG1, SNRNP70, SNRPN, SNX11, SRSF1, SSBP4, SSR3, STK16, TARBP2, TATDN1, TECPR1, TFRC, TMEM175, TMEM218, TMEM68, TOP3A, TRA2A, TRAPPC6B, TRMT2B, TSN, TUBG1, TXNRD2, UMPS, UNKL, UQCRH, USP48, VMO1, VRK3, WDR73, XBP1, YY1AP1, ZMYND8, ZNF266, ZNF3, ZNF544, ZNF621, ZNF652, ZNF740, ZNF821
Column: 41598_2019_39591_MOESM4_ESM.xlsx-dSpliceType_A5SS-geneName; 41598_2019_39591_MOESM4_ESM.xlsx-dSpliceType_A5SS-A5SS
Caption: Table S3

Paper: PMC6390101 (part 3 of 6)
